Paper: PMC11678643
Source: Rummagene, which extracts columns of genes from supplementary tables. Genes are given as human symbols even where the study used another organism, and not in the table's order.

Column: ijms-25-13513.nxml-Table_1-Gene
Genes (9): BECN1, BGLAP, CASP3, CASP8, EEF1A1, IL6, PPIB, RUNX2, TNFRSF11B
